Paper: PMC3338678 (part 2 of 2)
Gene lists read by software from the paper's tables and supplementary files (Rummagene). Names were converted to human gene symbols, whatever the organism studied; row order is not kept.

Column: pone.0036351.s001.xls-step2_SZintegr-Table_S1_Differentially_expressed_genes_FDR_0_05_between_schizophrenia_cases_and_controls
Caption: **Table S1**  Differentially expressed genes between schizophrenia cases and controls. (XLS)  Click here for additional data file
Genes (675): ABHD12, ABTB1, ACAT2, ACIN1, ACOXL, ACTA2, ACYP1, ADGB, ADGRB2, ADGRE3, ADIRF, AHSA1, AIF1L, ALDH1L1, ALDOA, ALDOC, ANGPTL2, ANGPTL4, ANGPTL6, ANKRD9, ANP32B, ANXA6, ANXA8L1, APEX1, APOD, APOE, APOM, APP, ARC, ARGLU1, ARHGAP19, ARHGAP9, ASB13, ASPNAT, ASTE1, ATP13A2, ATP1A1, ATP1A3, ATP1B1, ATP1B3, ATP2B2, ATP5F1A, ATP5F1B, ATP5F1C, ATP5F1D, ATP5IF1, ATP5MC3, ATP5ME, ATP5MK, ATP6V0A1, ATP6V1B2, B3GNT8, BAALC, BAG3, BAIAP3, BBLN, BCAS1, BET1L, BEX1, BLOC1S1, BTG2, C10orf105, C11orf96, C15orf62, C17orf107, C17orf78, C18orf32, C1QL3, C1QTNF4, C1orf122, C1orf167, C20orf144, C22orf15, C3orf49, C9orf50, CABP1, CABP7, CACNB1, CACNG7, CACYBP, CALM2, CALM3, CALR, CALR3, CAPN12, CARTPT, CCDC121, CCDC152, CCK, CCL25, CCN1, CCN6, CCNI, CD320, CD52, CD63, CD68, CD72, CD74, CD99L2, CDKN1A, CDNF, CFAP126, CFDP1, CHAC2, CHGA, CHMP2A, CHMP4A, CHN1, CHRNE, CHTOP, CIMIP2A, CITED2, CIZ1, CKB, CKS2, CLDN11, CLDN20, CLDN22, CLDN7, CLDND1, CLIP3, CLPTM1, CLTC, CLU, CNDP1, CNP, COX4I1, COX5A, COX6C, COX7A2, COX7C, COX8A, COX8C, COXFA4, CPB2, CPLX1, CPLX2, CRYAB, CSTPP1, CTNNA3, CTSD, CTSF, CXCL14, DAZAP2, DCLK1, DDIT4, DDN, DENND1B, DEPDC4, DEPP1, DERL3, DLEC1, DLG2, DNAAF5, DNAH12, DNAJA1, DNAJA4, DNAJB1, DNAJB2, DNAL4, DNM1, DRAP1, DRC5, DSTN, DUSP1, DUSP5, DYNC1LI2, DYNC2I2, DYNLL1, DYNLRB1, DYNLT2, DYNLT4, EDF1, EEF1D, EFCAB3, EGFL7, EGR1, EGR4, EIF1B, ELOVL1, ENC1, EPHB6, ESRRA, ETFB, EVC, EVI2A, EVI2B, EXTL2, FA2H, FABP7, FAM107A, FAM221B, FAU, FBN3, FBXL15, FBXO2, FBXO9, FEZ1, FGD2, FGF1, FIMP1, FKBP4, FMO5, FNDC4, FOS, FOSB, FOXH1, FOXO4, FSCN1, FSD2, FTL, FUS, FUZ, FXYD1, FXYD7, G0S2, GAB2, GABARAPL2, GABRA5, GABRD, GAD1, GADD45G, GAP43, GARIN5A, GARIN6, GDF1, GDF15, GFAP, GFOD1, GGACT, GIPC3, GLA, GLMP, GLUL, GMPPB, GNG13, GNG3, GOT1, GP1BB, GPER1, GPHA2, GPR171, GPR21, GPR52, GPT, GPX3, GRIN3B, GRINA, GZF1, H2AZ1, H3C10, H3C15, HAPLN4, HAS3, HASPIN, HCRTR1, HEPN1, HES4, HES6, HIGD2A, HINT1, HIPK2, HK3, HMG20B, HNRNPA2B1, HNRNPH3, HNRNPM, HPCAL1, HR, HRAS, HSH2D, HSP90AA1, HSP90AB1, HSPA1A, HSPA6, HSPB1, HSPB2, HSPD1, HSPE1, HSPH1, IFITM2, IFITM3, IGFBP7, IGSF6, IHO1, IL18BP, INA, INF2, INPP5F, INTS4, ISYNA1, ITM2B, ITM2C, JMJD6, JUNB, JUND, KANK3, KCNAB2, KCNF1, KCNG1, KCNH6, KCNJ13, KCNMB1, KCTD4, KIAA1328, KIF1C, KIF5B, KIFC2, KLC2, KLHDC3, KLHDC8B, LANCL1, LAPTM4B, LBH, LGI3, LINGO1, LKAAEAR1, LMTK1, LNP1, LRP2BP, LRP3, LRRC53, LRRTM2, LRTM1, LSM7, LSMEM2, LY6H, LYPD1, LYSMD4, MAFK, MAG, MAGED2, MAP1LC3A, MAP1LC3B, MAP4, MAP4K4, MATR3, MBP, MDH1, MED26, METRN, METTL23, MFAP1, MGAT5B, MICAL2, MICOS10, MKNK2, MLF2, MMEL1, MOBP, MPC1, MRAP, MRFAP1, MRNIP, MRPL54, MSMP, MT-ATP6, MT-CO1, MT-CO2, MT-CYB, MT-ND1, MT-ND2, MT-ND3, MT-ND5, MT-ND6, MT2A, MT3, MTCH1, MTCP1, MTURN, MYBPC2, MYL12B, MYL6, NAPA, NCALD, NCKIPSD, NDRG1, NDRG2, NDRG3, NDUFA1, NDUFA11, NDUFA5, NDUFAB1, NDUFAF3, NDUFB11, NDUFB2, NDUFB4, NDUFC1, NDUFS4, NDUFS5, NDUFS7, NECAB3, NEFH, NEFL, NGEF, NHP2, NNAT, NPAS4, NPBWR2, NPDC1, NPHS1, NPPA, NPTX1, NPTX2, NPTXR, NR4A1, NREP, NRGN, NRSN2, NSF, NSMF, NUCKS1, NUCLEOLIN, NUDC, NUDT16, NUDT22, NUDT3, NUDT6, OLFM1, OLIG1, OMD, OMG, OR4N4, OSGEP, PAIP2B, PAQR6, PBXIP1, PCDHA4, PCP4, PCSK1, PCSK1N, PDE3A, PDE6A, PDSS1, PEA15, PEBP1, PFDN2, PFDN6, PFKM, PFN2, PGC, PGPEP1, PHOX2A, PIGC, PIGH, PIP5K1C, PKD2L2, PKIB, PKM, PKP4, PLD3, PLEKHB1, PLGLB1, PLGLB2, PLLP, PLP1, PMVK, PNMA5, POLH, POLR2F, POLR2L, POTEJ, PPIA, PPIL1, PPM1N, PPP1R15A, PPP1R16A, PPP3CA, PPP3R2, PPT1, PRAMEF11, PRDX2, PRDX5, PRKACA, PRKCG, PRKG1, PSMB3, PSMC3IP, PSMD4, PSMD8, PTGDS, PTGS2, PTMS, PTPRN, PVALB, PYCARD, PYDC1, QDPR, RAB1B, RASD2, RAX2, RBFOX3, RBP1, RCAN2, REEP2, REEP5, RGS2, RGS4, RIMS3, RNASE1, RNF113B, RNF133, RPH3A, RPL11, RPL15, RPL18, RPL27, RPL3, RPL35, RPL36, RPL37, RPL37A, RPL8, RPLP0, RPLP1, RPRM, RPS14, RPS15, RPS16, RPS21, RPS3, RPS5, RPS6, RPS8, RPS9, RSPH9, RTL8B, RTN3, RTN4R, S100A1, S100A13, S100B, SAXO1, SCAMP5, SCAND1, SCN1B, SCN3B, SCN4B, SCRT1, SCT, SEC61G, SEMA7A, SERF2, SERINC4, SERPIND1, SERPINH1, SERPINI1, SEZ6L2, SH3BGRL, SH3BGRL3, SH3GL2, SIK1, SLC15A3, SLC22A17, SLC22A25, SLC25A11, SLC25A3, SLC25A5, SLC39A5, SLC5A2, SLCO5A1, SNAP25, SNAPC2, SNCA, SNCG, SNN, SNORC, SNRPD3, SNTB2, SNURF, SNX15, SNX17, SOD1, SPARCL1, SPATA21, SPCS1, SPP1, SPR, SPSB2, SRP9, SST, STAG3, STIP1, STMN2, STMN3, SULT1A2, SUMO4, SURF1, SURF2, SYCE2, SYCP3, SYN2, SYNGR3, SYP, SYT1, SYT2, SYT3, TADA3, TAF15, TAGLN, TAPBPL, TBC1D26, TBXA2R, TCEAL2, TCEAL3, TCEAL4, TCEAL5, TEKTIP1, TF, TGFB3, THRA, THTPA, TIMP1, TIMP4, TJP3, TMEM160, TMEM184A, TMEM59L, TMEM79, TMSB10, TMSB4X, TNNT1, TOMM20L, TONSL, TP53INP2, TPM2, TPSG1, TPT1, TREX1, TRIM37, TRIM72, TRMT112, TSACC, TSC22D1, TSPAN10, TSPAN16, TSPAN18, TSPYL2, TSR2, TSR3, TSSK1B, TTC9B, TTYH1, TUBA4A, TUBB2A, TUBB2B, TUBB3, TUBB4B, TXNDC11, U2AF1, UBA52, UBB, UBC, UBE2QL1, UBL7, UGP2, UQCRFS1, UQCRH, UTS2, VAMP1, VAMP5, VGF, VSIR, WDR38, YWHAE, YWHAH, ZACN, ZBED8L, ZEB2, ZNF358, ZNF385A, ZNF729, ZSWIM9, ZYX

Column: pone.0036351.s004.xls-SupFile4-Table_S4_Differentially_expressed_genes_FDR_0_05_contributed_to_the_enrichment_of_7_GO_terms_in_cluster_5_synaptic_vesicle_trafficking
Caption: **Table S4**  Differentially expressed genes contributed to the enrichment of 7 GO terms in cluster 5 synaptic vesicle trafficking. (XLS)  Click here for additional data file
Genes (41): APOE, APP, ARC, ATP5F1B, CABP1, CHRNE, CLTC, CPLX1, CPLX2, DLG2, DNM1, GAB2, GABRA5, GABRD, GAD1, GAP43, GRIN3B, LGI3, LRP3, MT3, NAPA, NSF, PEBP1, PPT1, PRKACA, RIMS3, RPH3A, SCAMP5, SNAP25, SNCA, SNTB2, SNX17, SPARCL1, SYN2, SYNGR3, SYP, SYT1, SYT2, SYT3, VAMP1, ZACN
